Gene lists read by software from the paper's tables and supplementary files (Rummagene). Names were converted to human gene symbols, whatever the organism studied; row order is not kept.

Genes (22): TSHR, HEY1, NANOG, TPO, PAX8, SLC5A5, FOXA2, PAX9, TUBB3, PAX2, IRX1, HHEX, WT1, TBX1, FOXE1, NKX2-1, TG, SOX1, SOX2, POU5F1, SOX17, GAPDH
Column: SupplementaryFile1.docx-2-Gene_Name

Paper: PMC13572144
